Paper: PMC7584229
Gene lists read by software from the paper's tables and supplementary files (Rummagene). Names were converted to human gene symbols, whatever the organism studied; row order is not kept.

Column: pone.0241137.s011.xlsx-a-Unnamed_1
Caption: ratio ≥ 1.07 and FST ≥ 0.05 in SG vs. WHYC (Fig 1A and **S6A Table**)  The putative locus and candidate genes of WHYC.(XLSX)  Click here for additional data file
Genes (137): FOXJ2 KLF4 IFNA1 MPDZ VCAM1 COBL NIM1K TSC2 RFX3 ZFYVE19 NEDD4 CTXN3 POLR2A ATXN10 ITFG2 MYH4 OLFM3 SULT4A1 PRRC1 PA2G4 TAF4 GPD1L SGCZ SPAG4 ERBB3 UBAP2 NTRK2 IFNA2 COA8 BAG5 COX18 CNTLN MUC5B PRR5 UBAP1 PAIP1 TYRP1 IKZF4 WDFY4 DPH5 SLC71A1 FBXO21 DACH1 CNTD1 UGT8 DGKA TRMT61A GLIS3 MLLT3 DHFR NUDT7 TIAM1 TRPV6 DHH SUOX FGF10 IFNB1 PHEX FSTL5 KLC1 GCFC2 TAS2R40 ERC2 DLK1 TLE4 GRIA4 USP9X AKR1C3 DPYD GAS7 INHBA ASNS ECPAS DTWD2 TPK1 PALM2AKAP2 PHIP PMEL LHFPL6 RGL1 NPW EXTL2 RTCA FOCAD PRTG KIF24 CEBPB GLI3 RNPC3 KCNV2 PHF7 HMCN1 THADA PCSK5 SASS6 HACD4 PCSK1 GPR88 ENDOU MSH3 AADAT S1PR1 KCNN2 TJP2 VPS29 HPRT1 VGLL3 PARD6B SMG1 MARK3 FEM1C SUSD2 HCN1 MUC2 NYX PYM1 RAB5B TLE1 MOCS1 STT3B KMT2D ATL1 TTC7B DCK LRFN2 FXN SLC30A7 NXPH1 MED14 FKBP4 DDX3X PALLD FRMD3 CD86 GSC2 XRCC3 CDK2

Column: pone.0241137.s011.xlsx-b-Unnamed_1
Caption: ratio ≥ 1.07 and FST ≥ 0.05 in SG vs. WHYC (Fig 1A and **S6A Table**)  The putative locus and candidate genes of WHYC.(XLSX)  Click here for additional data file
Genes (118): NANOG DPH5 PCLO PDZD2 ATG12 EXTL2 NAA35 DMXL1 HMCN1 AP3S1 MYH4 FRMD3 FBP1 SWT1 RTCA PCSK5 GPR88 ENDOU ADGRV1 TMED7 GNAQ SLC71A1 GPC5 SPAG4 GAS1 TRMT1L CCL19 AFF2 STX12 DTD2 KLF4 IFNA2 HACD4 DHFR KCNN2 CUL2 S1PR1 APH1A OSTF1 FCHO2 CNTLN TRPV6 VCAM1 SASS6 GRIK1 PARP8 MCCC2 RBMS3 WDR75 IVNS1ABP VAMP3 TAS2R40 A2ML1 TPK1 NMRK1 ANKS6 GLIS3 TLE4 PCSK1 PTPRO BDP1 GOLM1 VGLL3 TRPM6 CPEB2 CCBE1 ATL1 TPR SETD9 VAT1L PGM5 DHH MSH3 SLC30A7 RNPC3 LCP1 GLI3 POLR2A CEBPB XKR8 KMT2D TLN1 GSTK1 ISCA1 GPBP1 CSMD1 TPM2 CPT1C CREM PER3 FOXJ2 TLE1 DAPK1 AKR1C3 WDFY4 EYA3 HPRT1 MYO3A TUT7 MTPN HTR5A FOCAD PLOD2 PALM2AKAP2 DACH1 CDO1 TYRP1 GBP1 MIER3 MYH3 ROR2 NTRK2 CCNY RERG OLFM3 NUDT7 FKBP4 LIFR

Column: pone.0241137.s011.xlsx-c-Unnamed_1
Caption: ratio ≥ 1.07 and FST ≥ 0.05 in SG vs. WHYC (Fig 1A and **S6A Table**)  The putative locus and candidate genes of WHYC.(XLSX)  Click here for additional data file
Genes (80): SNX27 CCBE1 SUOX HEXB GIN1 CDO1 PARP8 THEM4 RERG SKP2 DPYD RORC ATG10 TTC33 TPM2 TRPV6 NOL6 BDP1 FBP1 NSA2 KMT2D MSH3 APH1A SSBP2 UBAP2 DGKA PFDN2 NTRK2 CCL19 TLN1 POLR2A PTS ERBB3 GPD1L MUC2 TAS2R40 TLE1 HPRT1 MYO3A POGZ DHH ENC1 KLF4 CPEB2 NMRK1 FGF10 EMB UBAP1 PTPRO ENDOU NIT1 CD82 DEDD TMED7 PYM1 CELF3 TSHR PPIP5K2 GLI3 TLE4 KIF24 BCO2 OSTF1 PMEL KCNN2 IKZF4 CHST8 STON2 TRPM6 IFNA1 TUFT1 MUC5B TDRKH CDK2 VEGFC GSTK1 NCAM2 RAB5B IFNB1 IL18
